Paper: PMC10329682
Source: Rummagene, which extracts columns of genes from supplementary tables. Genes are given as human symbols even where the study used another organism, and not in the table's order.

Column: 41419_2023_5938_MOESM1_ESM.docx-1-Protein
Caption: were obtained from Sun Yat‐sen University Cancer Center between 2000 and 2013 (Supplementary Table **S1**)  Supplemental materials
Genes (7): UBE2S, PRMT1, LPP, TRIM21, UBE3C, TRIP13, UBR5

Column: 41419_2023_5938_MOESM1_ESM.docx-8-Gene_Symbol
Caption: were obtained from Sun Yat‐sen University Cancer Center between 2000 and 2013 (Supplementary Table **S1**)  Supplemental materials
Genes (20): UBE3C, LPP, TRIM21, UBR4, COPB2, NAA15, PRMT1, ZNF598, TRIP13, NCOA5, GOLGA2, ITCH, HERC2, RANBP2, UFL1, GFPT1, ATIC, UBR5, NANS, RNF213
